Source: Rummagene, which extracts columns of genes from supplementary tables. Genes are given as human symbols even where the study used another organism, and not in the table's order.

Genes (10): NFKBIA UCHL1 GFAP GABRA1 SNAP25 CCK SNCA GABRG2 NPY SST
Column: ijms-26-09097.nxml-Table_1-Gene_Symbol

Paper: PMC12471180
